Paper: PMC6868758 (part 1 of 3)
Source: Rummagene, which extracts columns of genes from supplementary tables. Genes are given as human symbols even where the study used another organism, and not in the table's order.

Column: 12859_2019_3140_MOESM6_ESM.xlsx-Pan_cancers-Genes
Caption: identify the subsets of discriminant genes from RNA-Seq data of TEP from GEO (Accession: GSE**6**)  Additional file 6 The table contains DEGs identified by DDR in RNA-Seq data of Tumor-Educated Platelets from GEO (Accession: GSE68086)
Genes (565): AAMP, ABCB10, ABHD14B, ABI3, ABLIM3, ACAP1, ACAT2, ACP3, ACTR10, ADD3, ADIPOR1, AIMP1, AIP, AKAP13, AKIRIN2, AKR1B1, ALDH2, ALKBH1, AMZ2, ANKS1A, ANXA11, AP2S1, APBB1IP, APEX1, API5, APIP, AQP10, ARAP1, ARFGEF1, ARHGAP15, ARHGAP4, ARHGAP45, ARHGAP6, ARL5A, ARPC2, ARPP19, ARRB1, ASAP2, ASB8, ASH2L, ASRGL1, ATG16L2, ATP5PD, ATP6V1B2, ATP9A, AUP1, B4GALT3, BBX, BEX3, BIN1, BRD3, BRD4, BST2, BTN3A2, C10orf88, C11orf21, C12orf76, C1orf198, C5orf22, C9orf78, CACUL1, CAPG, CAPZA2, CARD16, CASP2, CCAR1, CCDC12, CCDC167, CCDC88A, CCDC92, CCNG1, CCNI, CCNK, CCNY, CD3D, CD3E, CD47, CD9, CDC42SE2, CDC5L, CDK17, CDK2AP2, CENPT, CEP135, CEP350, CERS2, CERT1, CETN2, CHI3L1, CHLSN, CIRBP, CKB, CLEC2L, CLIC4, CLTB, CMTM6, CNOT1, CNOT4, COPE, CORO1A, CORO1B, COTL1, COX6B1, CPEB2, CPQ, CRAT, CRBN, CRYM, CSTB, CTBP1, CTDSPL, CUL2, CUL4B, CXCL8, CYC1, CYTH2, DAB2, DBN1, DCTN4, DCUN1D1, DCXR, DDX3Y, DENND2C, DENND4B, DIS3, DMAP1, DNAJC13, DNAJC7, DOCK11, DOK2, DPCD, DRAP1, DRG2, DUOXA1, DUSP28, E2F1, EEF1A1, EGFL7, EHD3, EIF1AY, EIF2B2, EIF3G, EIF4G2, ELAVL1, ELOB, ELOVL1, EMC2, ENY2, EOLA1, ERAL1, ESCO1, EZR, FAAP20, FAM110A, FAM177A1, FAM20B, FANCA, FBXL17, FBXL5, FBXO9, FBXW5, FCGR2A, FGR, FIBP, FIG4, FKBP5, FKBP8, FLII, FLNA, FLOT1, FTH1, FUCA2, FXYD5, FYN, GAB1, GADD45A, GAS2L1, GDE1, GIMAP4, GIMAP7, GLIPR2, GMPR, GNAQ, GNB1, GNG2, GNG5, GNLY, GOLGA2, GOT2, GP9, GPX1, GRB2, GRK5, GSTO1, GTF2H5, GUCD1, GUCY1A1, GUSB, GYG1, GZMB, H3-3A, H3-3B, HBD, HDAC1, HDAC5, HDAC9, HDGF, HK1, HMG20B, HMGN1, HNRNPA2B1, HNRNPAB, HNRNPDL, HSD17B3, HSPB1, HTATSF1, HVCN1, ID2, IDH2, IFI27, IGBP1, IL2RG, IL7R, INPP5A, INPP5B, INPP5K, INSIG1, INTS13, IRF3, ISCU, ITGB7, ITPR1, ITPRID2, JAK1, JAML, JTB, KCTD7, KDM5D, KIAA0513, KLRB1, LAMTOR3, LARP1B, LCK, LCP1, LGALS1, LILRB1, LMNA, LRCH4, LRRFIP1, LRRFIP2, LSM14A, LTBP1, LYN, LYSMD3, LYST, LZTS2, MAF1, MAP1LC3A, MAP2, MAP4K2, MAP4K4, MAPKAPK3, MARCHF7, MARK2, MAZ, MBP, MBTD1, MEA1, MGAT4B, MITD1, MMRN1, MMS19, MOB2, MOSPD2, MPC2, MPHOSPH10, MPL, MPST, MPZL3, MRPL13, MS4A7, MSN, MTHFD2, MTM1, MTURN, MYO15B, MYO1C, MYO1G, N4BP2L1, NAA10, NADK, NADK2, NAGK, NCK2, NDUFA3, NDUFAB1, NDUFS4, NDUFS5, NDUFS6, NELFB, NHERF1, NIPA1, NIPSNAP1, NKG7, NMI, NOB1, NOP56, NOSIP, NPLOC4, NRBF2, NT5M, NUDT4, NUP133, OTUD5, OXTR, PAN3, PARVB, PBX1, PCIF1, PDCD4, PDGFA, PHF20L1, PIK3AP1, PIP5K1C, PITPNM2, PKHD1L1, PKIG, PKN1, PKP2, PLA2G12A, PLAC8, PLD4, PLEK, PLEKHO1, PMM1, PNISR, POLG2, POP4, PPIG, PPP1R14A, PPP2R5A, PPP2R5C, PPP4C, PRDX3, PRDX6, PRKACB, PRKAR2B, PRKCB, PRPF3, PRPF39, PRR7, PRXL2A, PSIP1, PSME2, PTBP1, PTCRA, PTGES2, PTGES3, PTP4A2, PTPN11, PYCARD, PYGB, QDPR, RAB21, RAB32, RABGAP1, RACK1, RAD51AP1, RALY, RASGRP2, RBBP7, RBMS2, RESF1, REST, RET, RFC1, RFLNB, RHOG, RHOT2, RICTOR, RIGI, RILP, RILPL2, RNASET2, RNF10, RNF11, RNF24, RNF4, RNPS1, ROCK1, RPAIN, RPL12, RPL13, RPL13A, RPL18A, RPL29, RPL30, RPL34, RPL38, RPL39, RPL6, RPL7A, RPL9, RPLP0, RPN1, RPRD2, RPS11, RPS14, RPS27, RPS27A, RPS3A, RPS4X, RPS4Y1, RPS7, RTF2, S100A10, S100A4, S100A9, SAR1B, SCN1B, SELENOF, SENP7, SEPTIN5, SERPINF1, SESTD1, SF3A2, SF3B1, SFR1, SGO1, SH3GLB2, SHTN1, SIN3A, SKAP1, SLAMF7, SLBP, SLC25A1, SLC25A3, SLC35A2, SLC35D2, SLC44A2, SMC3, SMDT1, SMG1, SMIM30, SMTN, SNRPB, SNRPD3, SNTB1, SNU13, SNX1, SORBS2, SPA17, SPG21, SPPL3, SPX, SQSTM1, SRM, SRP72, SRSF1, SRSF5, SSNA1, ST6GAL1, ST7, STAT5B, STK24, STK40, STRN4, STUB1, SUPT4H1, SWI5, SYF2, TADA3, TAF10, TAF1B, TBCB, TCEAL9, TCN2, TENT2, TENT5C, TGFB1, THYN1, TIMM17B, TLR5, TM2D2, TM4SF1, TMEM129, TMEM18, TMEM40, TMSB4Y, TOP1, TOP2A, TPD52L2, TPM4, TPRG1L, TPST2, TPT1, TRAF3IP3, TRAFD1, TRAPPC12, TRAPPC2, TREML2, TRIM21, TRIM23, TRIM58, TRMT1, TSHZ2, TSPAN32, TSPAN33, TTN, TUBB, TUBB6, TVP23B, TXNL4B, UBA5, UBB, UBC, UBE2C, UBE2E3, UBE2K, UBXN4, UNC45A, UPF3A, UPRT, USF2, USP12, USP21, USP33, UTY, UXT, VAPA, VASP, VCL, VEGFB, VEZT, VKORC1L1, VMP1, VPS13C, VPS13D, VTI1B, WAC, WASF2, WDFY4, WFDC1, WRNIP1, XKR6, YBX1, YBX3, YPEL3, YWHAB, YWHAH, ZBTB16, ZC3H7A, ZC3HAV1L, ZCCHC9, ZDHHC5, ZFAND5, ZMAT2, ZMIZ2, ZMYM2, ZNF185, ZNF346, ZNF41, ZNF81, ZWILCH, ZYX

Column: 12859_2019_3140_MOESM6_ESM.xlsx-Pan_cancers-Reference_genes
Genes (5): C12orf57, CGGBP1, HNRNPC, RHOA, TMBIM4

Column: 12859_2019_3140_MOESM6_ESM.xlsx-Cancers_in_Gastro-intestinal-Genes
Genes (131): ADAMTS6, AIMP1, AMPH, APEX1, APIP, ARHGAP45, ARID3B, ARPC2, ATP6V0A2, BARD1, BBS2, BCLAF3, BPNT2, BSG, C19orf53, CCDC88A, CD300LF, CFL1, CHEK2, CLK1, COMMD7, COX7C, CSE1L, CUL2, DNAJC13, DRG2, DUOXA1, ELOVL1, EMC2, ERAL1, ERGIC1, ERGIC2, EXOC1, F5, FAM114A1, FAM222B, FANCA, FNIP1, FOXN3, GAS2L1, GCNT1, GDI1, GIMAP4, GLIPR2, GNG2, GRK5, GYG1, H3-3A, HTATSF1, JAML, JMJD8, LDHA, LILRA2, MAGT1, MOSPD2, MPST, MRPL13, MRPL55, MTX1, NADK, NDUFA2, NDUFS7, NRBF2, OPA1, PABPC4, PATL2, PES1, PFDN1, PHB1, PIK3AP1, PLA2G4A, PLA2G7, PLAAT1, POP4, PRP4K, PRPF3, PRPF39, PTPN11, RAB34, RAB5B, RAP2A, RBM33, RBMXL1, RESF1, RHOG, RICTOR, RIGI, RILPL1, RPL23A, RPL36, RPL37, RPL37A, RPS14, RPS18, RPS19, RPS23, S100A6, S100A8, SDHB, SECISBP2L, SIN3A, SLA2, SLIRP, SNRPD3, SNRPG, SPICE1, TCTN3, THYN1, TKT, TLR5, TMSB10, TNFSF10, TOX4, TPD52L2, TRAPPC4, TRIM38, TRIO, TRPC6, TSPO, TSPYL2, UCKL1, USP15, VASP, VEGFB, VMP1, VPS13D, ZBTB44, ZDBF2, ZFYVE21, ZNF266, ZNF827

Column: 12859_2019_3140_MOESM6_ESM.xlsx-Cancers_in_Gastro-intestinal-Reference_genes
Genes (5): C12orf57, COA3, MKKS, PAIP2, STAT3

Column: 12859_2019_3140_MOESM6_ESM.xlsx-CRC_kras-Genes
Genes (9): ABCF2, ANKRD44, BROX, CYBB, HCFC1, PMPCB, RSRP1, TMX2, USP3

Column: 12859_2019_3140_MOESM6_ESM.xlsx-CRC_kras-Reference_genes
Genes (5): ARPC2, C12orf57, COMMD7, NDUFB4, UQCR11

Column: 12859_2019_3140_MOESM6_ESM.xlsx-PAAD_kras-Genes
Genes (18): ANAPC15, C2orf68, CHD9, DHCR7, ERN1, IFI6, LETMD1, LMAN2L, LSM4, MMGT1, PAOX, POC5, PPP1R10, PRELID2, SLC25A46, SYMPK, TMC1, WDR33

Column: 12859_2019_3140_MOESM6_ESM.xlsx-PAAD_kras-Reference_genes
Genes (5): ARLN, BPTF, MIEN1, PAIP2, POLR2J

Column: 12859_2019_3140_MOESM6_ESM.xlsx-NSCLC_Kras-Genes
Genes (12): AGBL5, CA1, DNM1, FER, G2E3, HSP90B1, ING3, MTFR1, NUSAP1, PCDH9, RHD, RIMOC1

Column: 12859_2019_3140_MOESM6_ESM.xlsx-NSCLC_Kras-Reference_genes; 12859_2019_3140_MOESM6_ESM.xlsx-NSCLC_Egfr-Reference_genes
Genes (5): ARF3, ATP5MG, CGGBP1, LUC7L2, SKP1

Column: 12859_2019_3140_MOESM6_ESM.xlsx-Combine_Kras-Genes
Genes (29): BZW1, CXCL3, DHX38, DNM1, EFHC1, EIF4E2, FAU, FMO2, GPBP1, HADHA, HBB, MED13L, MMRN1, MNDA, MTFR1L, NBEAL2, NCSTN, NFATC1, PAIP2, PDCD5, PHF11, PPP4R2, PRKG1, RAB2B, RPS19BP1, SENP2, SNX29, TP53I3, TPR

Column: 12859_2019_3140_MOESM6_ESM.xlsx-Combine_Kras-Reference_genes
Genes (5): ACOT13, C12orf57, CGGBP1, CRBN, HNRNPC

Column: 12859_2019_3140_MOESM6_ESM.xlsx-NSCLC_Egfr-Genes
Genes (16): AHCYL1, ATOX1, C9orf78, CLIP4, ETNK1, HPSE, LRRC28, MGST3, NAPG, NDUFAF3, NDUFS4, RPS19BP1, SCAMP2, SPDYC, SRSF2, ZNF678

Column: 12859_2019_3140_MOESM6_ESM.xlsx-NSCLC_MET-Genes
Genes (10): ABITRAM, ADIPOR2, CASC3, CDK12, CUL3, HBD, SPEN, STAT2, TTC17, UBR4

Column: 12859_2019_3140_MOESM6_ESM.xlsx-NSCLC_MET-Reference_genes
Genes (5): ARL6IP5, HNRNPC, MIEN1, POLE3, WAC

Column: 12859_2019_3140_MOESM6_ESM.xlsx-BRCA_PIK3CA-Reference_genes; 12859_2019_3140_MOESM6_ESM.xlsx-BRCA_HER-Refence_genes; 12859_2019_3140_MOESM6_ESM.xlsx-BRCA_TN-Reference_genes
Genes (5): DEDD, MIEN1, RHOA, SNX6, SZRD1

Column: 12859_2019_3140_MOESM6_ESM.xlsx-BRCA_HER-Genes
Genes (8): IFT52, KCNMB1, KLHDC2, PLOD1, PLOD3, SLC25A17, TAF6, VMA21

Column: 12859_2019_3140_MOESM6_ESM.xlsx-BRCA_TN-Genes
Genes (45): AP1S1, AP3B1, ARL15, ATPSCKMT, CAV1, CCDC122, CEP44, COL10A1, CPNE3, CYSTM1, DAP3, ERI1, FES, GNA12, GPR137B, H4C16, ICAM3, IFT88, LDHC, LRRC57, MANBA, MAP1A, MBIP, MED27, METTL15, METTL22, MGRN1, MYCT1, PAPSS2, PAQR7, PET100, POLK, PRDM2, PRKN, PTBP1, RB1, SHROOM4, SPMIP8, STAT1, STAT5B, TAF3, TMEM108, YWHAG, ZNF25, ZNF528

Column: 12859_2019_3140_MOESM8_ESM.xlsx-DEGs_WNTvsOTHERS-genes
Caption: was applied for identifying signature genes for each MB subgroup using microarray dataset (Accession: GSE3741**8**)  Additional file 8 The table contains DEGs identified by DDR in microarray datasets of medulloblastoma from GEO (Accession: GSE37418, GSE21140 and GSE37382)
Genes (76): ADAM12, ADAMTSL1, ADGRG2, AMHR2, ASCL5, BAMBI, BHMT, BLTP3A, BMP4, CALHM2, CCBE1, CD82, CEP112, CLYBL, CNGA3, COL6A3, CYP4F12, DCX, DKK1, DKK2, DKK4, DLX3, DMRT2, ENC1, EPHA7, FGF20, FOXL2, FZD10, GAD1, GJA3, IFT57, IL11RA, IL20RA, INSM2, KCNH5, KCNQ1, KLHL29, LEF1, LRIG3, LRP4, MARCKS, MSX2, MYOT, NKD1, OSR2, PAPSS1, PCSK9, PDE11A, PDLIM4, PDZK1, PGM5, PIWIL4, RAI2, RARS2, RASL11B, REPS1, RNF43, RSPO1, RUNX2, SELENBP1, SHOX2, SLC1A3, SLC35D3, SLFN11, STK3, TBPL1, TENM2, TLE2, TMEM51, TNC, TNFRSF19, TNNC1, TOGARAM2, TRIM6, WIF1, WNK4

Column: 12859_2019_3140_MOESM8_ESM.xlsx-DEGs_SHHvsOTHERS-genes
Genes (71): ABCA8, ABCB4, ABLIM3, ADAMTS6, ANO2, ARHGEF26, ASS1, ATP2B3, BLACAT1, C1QTNF4, CA4, CACNA1G, CHN2, CHRM3, CLCN4, CNTN2, COL27A1, CPEB3, CPLX3, CRB1, CSPG5, CXCR4, CYYR1, DAB1, DAGLA, DLX6, DSCAML1, EYA1, FAR2, GAB1, GABBR2, GCNT2, GLI1, GRAMD1B, HHIP, HSD11B2, IRAK3, KCNA5, MAK, MIMS2, MRAP2, NDP, NDST3, NEUROG1, NRIP2, OTX2, PAWR, PDLIM3, PEX5L, PLPPR4, POU3F2, PPFIBP1, PPP2R2C, PRLR, PTPRR, RHPN2, RPGRIP1, SATB2, SEZ6, SFRP1, SLC17A7, SOX2, SRGAP1, ST8SIA2, SYT7, TIGAR, TMEM144, TSPAN18, UNC119, UNC5C, USH2A

Column: 12859_2019_3140_MOESM8_ESM.xlsx-DEGs_GsvsOTHERS-genes
Genes (9): AFF3, EN2, FGF9, GABRA5, GAS1, HLX, NPR3, PALMD, TRIM58

Column: 12859_2019_3140_MOESM8_ESM.xlsx-DEGs_G4vsOTHERS-genes
Genes (130): ACHE, ADCY7, AHCY, AK2, ANKDD1A, ANKRD65, AOPEP, ASTN2, ATP11C, BCAT2, BCCIP, BDH2, C8orf88, CBX1, CCDC8, CDH1, CDH18, CDKN1C, CDYL2, CHL1, CLEC2L, CLIC1, COL4A5, CPEB3, CRTAP, CRYZ, CXADR, CXCR4, CXXC4, DDX31, DISP3, DNAAF5, DNM3, EBF1, EIF3E, EIF4E2, ELFN2, EOMES, ERC1, FAM20C, FEZ2, GABBR2, GALNT7, GAS2, GNL2, GRM1, GRM8, HDAC1, HIP1R, ITPRIP, KCNA1, KIAA0319, LDHB, LEMD1, LGI1, LINGO2, LOXL1, LY6E, MACF1, MATR3, METRNL, MFAP4, MID2, MPP3, MTHFD2, MTSS1, NBEA, NEK7, NENF, NEUROD2, NFIL3, NIT2, NNAT, NWD2, PABPC1, PABPC3, PBX1, PCDHB7, PCDHGA3, PDGFA, PDZRN3, PNMA8B, POU3F2, PPP1R1A, PRPH, PSMG1, PTPN5, RALGPS1, RBBP8, RBM24, RCAN1, REXO2, RNF157, ROBO1, ROR1, ROR2, RPE, RPH3A, SCN3B, SDC2, SDCCAG8, SERTAD4, SH3GL3, SIPA1L2, SIX6, SLC10A4, SLC16A14, SLC25A37, SLC6A3, SLC9B2, SMIM11, SNX7, STX7, SYT13, TCF7L2, TES, THAP2, THRA, TMEM123, TMEM151B, TMEM35A, TOP1MT, TRIM58, TRIP6, UNC5D, VASH2, WDR12, YPEL2, ZFAND5, ZNF804A

Column: 12859_2019_3140_MOESM8_ESM.xlsx-DEGs_G3vsG4_pvalue_0_0001-genes
Genes (12): AHCY, CAMKV, CTSV, GABRA5, GAS2, HDAC1, HLX, MFAP4, PALMD, SLITRK1, TRIM58, ZFAND1

Column: 12859_2019_3140_MOESM8_ESM.xlsx-DEGs_G4vsG3_pvalue_0_00001-genes
Genes (7): EN2, EOMES, FGF9, HIP1R, KIAA0319, RBM24, SH3GL3
